Paper: PMC2996404 (part 2 of 2)
Gene lists read by software from the paper's tables and supplementary files (Rummagene). Names were converted to human gene symbols, whatever the organism studied; row order is not kept.

Column: 1471-2148-10-346-S8.XLS-Table_S5-symbol
Genes (1679): AACS, AAK1, ABCB9, ABCC1, ABHD2, ABHD4, ABI1, ABI3, ABL2, ABTB1, ACADVL, ACMSD, ACP5, ACSL6, ACTL8, ACVR1C, ACVR2B, ADAM10, ADAM11, ADAMDEC1, ADAMTS17, ADAMTSL4, ADARB2, ADCYAP1, ADD3, ADGRG1, ADHFE1, ADI1, ADORA1, ADPRH, AEBP2, AFDN, AFF1, AFG3L2, AGPAT3, AGPAT5, AGTR1, AGTRAP, AGXT, AKAP6, AKAP8, AKR1B10, AKT1, ALDH3A1, ALDH3A2, ALDH5A1, ALKBH1, ALOX15, ALPK3, AMFR, ANAPC2, ANGEL1, ANGPTL6, ANKFN1, ANKFY1, ANKRD22, ANKRD23, ANKRD42, ANKRD50, ANKRD52, ANKS1A, ANKS6, ANOS1, ANTXR1, AOC3, AP1G1, AP1G2, AP1M1, AP1S1, AP3M1, AP4M1, AP4S1, APBA2, APCDD1L, APH1A, APOA4, APOBEC3F, APOF, APOL1, APOL2, APOLD1, AQP2, AQP4, AQP6, AQP8, ARF3, ARFGEF2, ARHGAP19, ARHGAP26, ARHGAP27, ARHGAP28, ARHGAP29, ARHGAP35, ARHGAP42, ARHGDIG, ARHGEF12, ARHGEF16, ARHGEF18, ARHGEF7, ARID5B, ARIH2, ARK2C, ARL17A, ARL8A, ARMC6, ARRB2, ARRDC4, ASB13, ASB16, ASB8, ASCC2, ASF1B, ASTN1, ATAD1, ATCAY, ATF3, ATG12, ATG16L1, ATG4D, ATG9A, ATM, ATP10B, ATP11B, ATP2B2, ATP2C1, ATP5MC3, ATP6V0A1, ATP6V1C1, ATP8A1, ATPAF1, ATRX, ATXN1, AVPR1B, AZI2, B3GALT5, B3GALT6, B4GALT1, BACE1, BAIAP2, BAK1, BAP1, BASP1, BBS7, BCL2, BCL6B, BCL7A, BCL9L, BDH1, BEST3, BET1, BICD2, BICRAL, BID, BIN3, BLCAP, BLNK, BLOC1S6, BMP8A, BNC2, BRD4, BRF1, BRWD1, BSDC1, BTBD9, BTLA, BTNL3, C1QTNF1, C1QTNF2, C1QTNF3, C1QTNF8, CABLES2, CABP7, CACNA1C, CACNA1D, CACNA1E, CACNA2D2, CACNA2D4, CACNB1, CACNB2, CACNB3, CALB1, CALCOCO1, CALCOCO2, CALCRL, CALD1, CALM3, CALN1, CAMK2A, CAMK2G, CAMKV, CAPN3, CARD14, CARS1, CASKIN2, CASP9, CAVIN3, CBFA2T2, CBL, CBLN2, CBLN3, CBX2, CBX6, CBX7, CC2D1B, CCDC117, CCDC125, CCDC24, CCDC25, CCDC62, CCDC69, CCDC97, CCL22, CCN4, CCND1, CCNF, CCNJL, CCPG1, CCT3, CD164, CD1E, CD207, CD28, CD302, CD4, CD47, CD5, CD6, CD79A, CD83, CD84, CD8A, CD96, CD99L2, CDC16, CDC25B, CDC40, CDC42BPA, CDC42EP2, CDC6, CDCP1, CDCP2, CDK18, CDK19, CDK3, CDK5R1, CDK6, CDKL5, CDKN1A, CDKN1C, CDKN2D, CDO1, CDON, CDR2L, CDV3, CEACAM19, CEACAM7, CEBPG, CELF2, CELSR1, CENPO, CEP170B, CEP44, CEP63, CERS2, CERS6, CFAP65, CGNL1, CHAC1, CHD4, CHD5, CHD9, CHML, CHMP7, CHN2, CHST6, CILP, CKM, CLCC1, CLCN6, CLDN19, CLEC12A, CLEC2D, CLEC3A, CLIC4, CLIC5, CLN6, CLN8, CLSTN1, CLSTN2, CLTC, CMTM3, CMTM4, CNNM1, CNOT1, CNOT4, CNOT6, CNOT6L, CNP, COL4A3, COL8A2, COPS8, COX19, CPAP, CPLX2, CPNE1, CPNE8, CPXM2, CRAMP1, CREB5, CREG1, CREG2, CRELD1, CRHR1, CRIP2, CRMP1, CRNKL1, CRY2, CRYAA, CSDC2, CSK, CTBP2, CTDSP2, CTDSPL, CTNS, CTPS1, CTPS2, CTRL, CTSE, CTSK, CTTN, CUL4B, CUL5, CXCL16, CYB561A3, CYB5R3, CYLD, CYP11A1, CYP19A1, CYP1B1, CYP20A1, CYP2S1, CYSLTR2, DAB2, DAG1, DAPP1, DBNL, DBT, DCAF8, DCP2, DCUN1D3, DDB2, DDX11, DDX51, DDX52, DDX6, DELE1, DENND11, DENND1A, DENND4C, DGCR2, DHCR24, DHX32, DHX34, DIAPH2, DISP2, DLC1, DMBX1, DMC1, DMD, DNAI1, DNAJC16, DNAJC5, DNAJC5G, DNAL1, DND1, DNM3, DOCK3, DOCK5, DPF2, DPF3, DQX1, DRC4, DROSHA, DTX1, DTX3L, DTX4, DUSP3, DVL1, DYNC1I1, DZIP1, E2F2, E2F3, E2F6, ECE1, EDA, EDA2R, EDEM1, EDEM3, EEF2K, EEIG1, EFNB1, EFNB2, EGLN3, EGR3, EI24, EID2B, EIF4E3, EIF4EBP2, EIF5, ELMO1, EMCN, EMD, EMILIN3, EMX2, ENDOD1, ENO2, ENPP6, ENSA, ENTPD1, ENTPD6, EP400, EPB41L1, EPB41L5, EPG5, EPHB4, EPO, ERC1, ERC2, ERGIC1, ESR1, ESRRG, ETFDH, ETNK1, ETS2, ETV6, EXOC8, EXPH5, EXT1, EXT2, EZH1, F11R, F12, F5, FADD, FAIM2, FAM107A, FAM120C, FAM20B, FAM78A, FAM81A, FAM86B1, FAM89B, FAM8A1, FANCA, FANCM, FAS, FASN, FAT3, FBN1, FBXO10, FBXO11, FBXO36, FBXO41, FBXO44, FBXO45, FBXW7, FBXW8, FCER1G, FCGR2A, FCGR2B, FCGR3A, FCGR3B, FCMR, FCRL5, FCRLA, FCSK, FEV, FGF2, FGFR2, FGFR3, FKBP4, FKBP9, FLCN, FLOT2, FMNL2, FMO2, FNBP1, FNBP1L, FNDC4, FOXA2, FOXA3, FOXD2, FOXD3, FOXK1, FOXP1, FOXP3, FOXP4, FRMD4B, FRMD6, FRMPD2, FSCN1, FSTL1, FSTL3, FUNDC2, FURIN, FUT2, FUT4, FYN, FZD5, G6PD, GABRA4, GABRA5, GABRB3, GALNT17, GALNT6, GALNT7, GANC, GAS7, GATA2, GATA4, GATA5, GATAD2B, GATB, GBP1, GBP3, GCC1, GCK, GCNT2, GCSAM, GDAP1, GFAP, GFPT2, GGA2, GGA3, GGT6, GIMAP8, GINS3, GIT2, GK2, GLB1L3, GLDN, GLI3, GLIS2, GLIS3, GLT1D1, GLUD1, GM2A, GMEB1, GMEB2, GMIP, GNAI2, GNAZ, GNB4, GNG12, GNL3L, GNPNAT1, GNS, GOLGA6A, GOLGA8A, GOLGA8B, GOLGA8G, GOLPH3L, GOPC, GORASP1, GOT1, GPA33, GPC4, GPD1L, GPR107, GPR153, GPR26, GPR37L1, GPR55, GPS2, GPT2, GRAMD1C, GRAMD2A, GRB2, GRIA3, GRID1, GRIK3, GRIN2B, GRINA, GRK3, GRM5, GRM6, GRM8, GRPEL2, GSG1, GSG1L, GSTCD, GSTM1, GSTM2, GTF2F1, GTF2IRD2, GTF2IRD2B, GUCY2D, GZF1, H3-3B, H6PD, HACD3, HBP1, HCAR1, HCN3, HCN4, HDAC11, HDAC3, HDAC5, HDLBP, HECA, HEG1, HELZ, HEPHL1, HEYL, HFE, HGSNAT, HIP1, HIPK2, HLA-DQB1, HM13, HMGA1, HMGB3, HOMER2, HOMER3, HOXB3, HOXB5, HOXC5, HOXD3, HPCAL4, HPS1, HRH3, HRH4, HRNR, HSP90AB1, HSPBAP1, HTR3A, HUNK, HUWE1, HYAL3, IBTK, ICA1L, ICMT, ICOSLG, IDI2, IDS, IFNGR2, IFT140, IGF1R, IGF2, IGF2BP1, IGSF1, IGSF11, IGSF9B, IKZF1, IL16, IL17RD, IL1RN, IL2RA, IL6R, ILF3, INPP5E, INVS, IPO9, IPPK, IQCE, IQCK, IQGAP1, IQGAP2, IRF2, ISG20L2, ITGA6, ITGAE, ITGB3, ITGB5, ITIH5, ITM2C, IYD, JADE2, JAM3, JOSD1, JPH4, JRK, JUP, KBTBD12, KCMF1, KCNA3, KCNAB2, KCNC1, KCNC4, KCNH8, KCNJ12, KCNJ15, KCNK5, KCNN1, KCNS1, KCNT1, KCTD12, KCTD21, KDELR2, KDELR3, KDM1B, KDR, KHNYN, KIF13B, KIF1A, KIF1C, KIF5C, KIF6, KIFC1, KITLG, KLF13, KLHDC7A, KLHL21, KLHL3, KLHL4, KLHL42, KLHL6, KLK10, KLK13, KLK15, KLK2, KLK7, KLRG1, KLRK1, KPNA6, KRABD3, KREMEN1, KRR1, KRT1, KRT222, KRT4, KRT6A, KRT7, KRT72, KRT80, KRT82, KRTAP10-7, KRTAP5-6, KRTAP5-7, KRTAP9-4, KSR2, KY, L3MBTL3, LARP4, LARS2, LCE2A, LCP1, LDLRAD2, LDLRAD3, LEMD2, LGALS9, LGR4, LHFPL4, LHX6, LIAS, LIG4, LIMD1, LIMD2, LIN28A, LMBR1, LMOD1, LONRF2, LOXL2, LOXL4, LPIN3, LPP, LRP6, LRRC10, LRRC15, LRRC27, LRRC58, LSG1, LSM2, LSM4, LTA, LUZP2, LUZP4, LY75, LY9, LYNX1, LYPD6, LZIC, LZTR1, LZTS1, MACROH2A2, MAEA, MAFB, MAFG, MAGEC2, MAGI3, MALL, MAOA, MAP2K3, MAP2K4, MAP2K6, MAP3K12, MAP3K15, MAP3K2, MAPK1, MAPK11, MAPK8IP1, MAPKAPK2, MAPKBP1, MAPT, MARK4, MAST3, MAT1A, MAZ, MBD1, MBD3, MC2R, MCAM, MCC, MCCC2, MCFD2, MCM6, MCM8, MDC1, MDGA1, MECP2, MED18, MEF2A, MEF2D, MEGF9, MESD, MEST, METTL16, METTL21A, METTL8, METTL9, MFAP4, MFN2, MGAT3, MGAT4A, MIEF1, MIER3, MINK1, MIOX, MKI67, MKRN2, MLPH, MLXIP, MMAB, MMP11, MMP24, MMP25, MN1, MOB3A, MOB3B, MOB3C, MOCS1, MOCS3, MON1B, MOSPD2, MPPED2, MRGPRF, MRPL24, MRPL30, MRPL35, MRPS18A, MRPS25, MSN, MTARC1, MTERF4, MTF1, MTHFR, MTMR11, MTMR4, MTMR8, MTX3, MXD1, MYF5, MYH14, MYH9, MYL9, MYO1A, MYO1D, MYOD1, MYOM3, MYOZ3, MYT1, NANOS2, NAPA, NAPB, NAT10, NAV2, NCALD, NCBP1, NCOA1, NCOA4, NCSTN, NDOR1, NDRG2, NDRG4, NDUFC2, NECTIN1, NEGR1, NEO1, NEURL1, NEUROD2, NFAM1, NFAT5, NFIX, NFKBIE, NFX1, NHERF4, NHLH1, NHLRC1, NID1, NKD1, NKD2, NKX2-5, NLGN4X, NLGN4Y, NME4, NMNAT2, NMNAT3, NMT1, NNAT, NOB1, NOL10, NOL12, NOTCH1, NOTCH2, NOVA2, NPC1L1, NPEPL1, NPHS2, NPTX1, NPTXR, NR2E3, NR3C2, NRF1, NRIP1, NRIP2, NRK, NSD2, NSFL1C, NTN1, NTRK2, NUCB1, NUDCD3, NUDT16L1, NUMB, NUTM2D, NXPH3, NXPH4, NYNRIN, OASL, ODF2, OLFML2A, OLR1, ONECUT2, OPHN1, OPRK1, OSBP, OSBPL3, OSBPL7, OSGIN1, OSM, OTUB2, OTULIN, OXR1, OXSR1, OXTR, P2RY4, PA2G4, PACS2, PADI4, PAG1, PAICS, PAIP1, PALM2AKAP2, PAQR7, PARN, PARVB, PAX2, PBX2, PC, PCBP4, PCDH10, PCDHA9, PCK2, PCMTD1, PCSK1, PCSK2, PCYT1A, PDAP1, PDCD1, PDCD6IP, PDE10A, PDE11A, PDE4A, PDHA1, PDK2, PDK3, PDLIM2, PDPK1, PDXK, PEA15, PECR, PELI2, PER1, PEX26, PFDN1, PFKFB2, PGM1, PGM2L1, PGPEP1, PHB1, PHC1, PHC2, PHC3, PHF2, PHF7, PHF8, PHKA1, PHKA2, PHLDA1, PHOX2B, PIAS3, PIK3R3, PIM3, PIN4, PISD, PITPNA, PITPNM2, PJA2, PKIG, PKM, PLA2G2F, PLA2G4F, PLAGL2, PLD2, PLEC, PLEKHA2, PLEKHA6, PLEKHA7, PLEKHB1, PLEKHF2, PLEKHG1, PLEKHG2, PLIN4, PLPBP, PLPP6, PLSCR3, PML, PNMA3, PODN, POM121, POMT2, POPDC1, POU4F1, PPARA, PPARD, PPFIA4, PPL, PPM1D, PPM1F, PPM1H, PPME1, PPP1R10, PPP1R13B, PPP1R16B, PPP1R9A, PPP3R2, PPP6C, PPP6R1, PPTC7, PRAMEF12, PRAMEF8, PRAP1, PRCP, PRDM11, PRDM16, PRELP, PRIMA1, PRKAA2, PRKCA, PRKCE, PRKCG, PRKD1, PRMT6, PRMT8, PRRX1, PRTFDC1, PRUNE1, PRX, PSD2, PSENEN, PSG1, PSMB9, PSMC4, PTBP3, PTCD3, PTGES2, PTGIS, PTGR3, PTGS1, PTK2B, PTPA, PTPN3, PTPRB, PTPRCAP, PTPRR, PTPRU, PUDP, PUM2, PURB, PUSL1, PVRIG, PYCR2, PYGM, PYY, QTRT2, RAB10, RAB11FIP4, RAB14, RAB15, RAB1B, RAB26, RAB29, RAB35, RAB37, RAB39B, RAB43, RAB8A, RABEP1, RABGAP1, RABGEF1, RAD23A, RAD51B, RAD9A, RAI14, RANBP10, RANGAP1, RAP1GAP2, RAPGEFL1, RAPH1, RARA, RASA4, RASGEF1A, RASL10B, RASSF4, RBKS, RBM15B, RBM33, RBP1, RBP5, RC3H1, RCC2, RCN1, REM1, RETNLB, REXO1, RFC1, RFNG, RFX2, RGS18, RGS7BP, RHAG, RHBDL1, RHO, RHOB, RHPN2, RIC3, RIMS1, RIMS3, RIMS4, RIPK4, RNASE4, RNF128, RNF180, RNF185, RNF4, RNF44, RNF8, ROGDI, RORC, RPL28, RPL31, RPS6KA2, RPS6KA3, RRAD, RSPO2, RTL4, RTN3, RTN4RL1, RUFY3, RUSC1, RUSC2, S100A10, S100A7A, SALL2, SAMD12, SAMD9, SARDH, SARM1, SBK1, SBNO2, SC5D, SCAMP5, SCARA3, SCARF2, SCD, SCN2B, SCN4B, SCN5A, SCRN1, SCUBE3, SDHC, SEC14L4, SEL1L, SELENON, SELP, SEMA3E, SEMA4A, SEMA4G, SEMA5A, SENP1, SENP5, SEPTIN3, SEPTIN8, SERBP1, SERPINB5, SERTAD2, SESN2, SETD2, SEZ6, SFT2D2, SFT2D3, SGCD, SGSH, SGTA, SH3BP2, SH3GL1, SH3PXD2A, SH3TC2, SHC4, SIAH2, SIGLEC10, SIN3B, SIRPA, SIRPB1, SIRT3, SIX4, SLC10A1, SLC10A2, SLC12A6, SLC12A7, SLC12A8, SLC13A3, SLC13A5, SLC15A4, SLC16A2, SLC17A8, SLC18A1, SLC18A3, SLC19A3, SLC1A4, SLC22A12, SLC24A1, SLC24A3, SLC25A1, SLC25A10, SLC25A13, SLC25A17, SLC25A23, SLC25A42, SLC25A43, SLC26A2, SLC27A1, SLC28A1, SLC29A4, SLC2A10, SLC2A12, SLC2A2, SLC30A2, SLC30A8, SLC30A9, SLC31A1, SLC35E1, SLC35E3, SLC35F1, SLC36A4, SLC37A3, SLC38A1, SLC38A12, SLC38A2, SLC39A1, SLC39A13, SLC43A3, SLC44A2, SLC4A4, SLC5A3, SLC5A7, SLC6A17, SLC7A5, SLC7A8, SLC8A2, SLC9A8, SLFN11, SLFN13, SLITRK3, SLITRK6, SLX4, SMAD2, SMAD4, SMAD5, SMAD7, SMC1A, SMG7, SMIM43, SMTNL2, SMURF1, SMYD1, SNAP29, SNED1, SNPH, SNTB1, SNX1, SNX10, SNX19, SNX27, SNX30, SOCS2, SOCS3, SORBS1, SOS1, SOX12, SOX13, SOX17, SOX6, SOX8, SP1, SPIDR, SPIRE1, SPOCK2, SPR, SPRY4, SPTB, SPTY2D1, SRA1, SRF, SRRM4, SRSF1, SRXN1, SSBP4, SSR1, ST3GAL3, ST6GALNAC4, ST6GALNAC6, ST7, ST8SIA2, ST8SIA3, STAB1, STAC2, STAM2, STARD7, STARD8, STC1, STIM1, STK11IP, STK17A, STK35, STMN1, STOML1, STX1A, STX2, STX3, STX6, STXBP4, STXBP5L, STYK1, SUFU, SULF2, SULT1C2, SUPT16H, SUPT7L, SURF4, SURF6, SUV39H1, SYK, SYN1, SYN2, SYNDIG1L, SYNGR1, SYNGR3, SYNPO, SYNPO2, SYNRG, SYPL2, SYT1, SYT10, SYT13, SYT14, SYT2, SYT9, SYTL3, SZT2, TAB1, TAB2, TAB3, TAC3, TADA3, TAF4B, TAL1, TAMALIN, TANC2, TAP2, TARDBP, TAT, TBC1D1, TBC1D13, TBC1D16, TBC1D2, TBC1D20, TBC1D2B, TBL1X, TBL1Y, TBL2, TBX15, TBX19, TBXT, TCF12, TCF3, TCHP, TCL1B, TCOF1, TEAD3, TEF, TELO2, TENM2, TENT5C, TFAP2B, TFCP2L1, TGIF2, TGOLN2, THAP3, THAP9, THBD, THSD4, THUMPD1, THY1, TIA1, TIMP3, TIPRL, TLE5, TLR10, TM6SF1, TMC5, TMCC3, TMED2, TMEM106B, TMEM121B, TMEM127, TMEM132B, TMEM132D, TMEM143, TMEM237, TMEM45B, TMEM63C, TMEM64, TMEM81, TMPRSS11A, TMTC1, TMTC3, TNFSF13, TNFSF8, TNKS2, TNNI1, TNNT1, TNPO1, TNPO3, TNRC6A, TNS1, TOB2, TOLLIP, TOM1L2, TOPORS, TOR1A, TOR1AIP1, TPD52L3, TPM3, TPMT, TRAF3IP2, TRAF4, TRAF5, TRAK1, TRAM2, TRARG1, TREML2, TREML4, TRHDE, TRIB2, TRIM2, TRIM25, TRIM3, TRIM35, TRIM46, TRIM48, TRIM55, TRIM58, TRIM6, TRIM62, TRMT10A, TRMT5, TRPS1, TRPV1, TSC1, TSNAX, TSPAN9, TSPOAP1, TTC13, TTC33, TTYH2, TUBB, TUBB4B, TUBGCP3, TXK, TXLNA, TXNL4B, TYRO3, UBAP2L, UBE2L3, UBE2O, UBE3A, UBE3B, UBN1, UBP1, UBQLN4, UBTF, UCK1, UCN2, UFD1, UFM1, UMPS, UNC119B, UNC13A, UNC45B, UPK3B, UROC1, USH1G, USP15, USP20, USP22, USP36, USP37, USP47, USP48, USP54, USP6, UST, VANGL2, VAPA, VASH1, VASN, VAV2, VAX1, VCF1, VCF2, VDAC3, VEGFA, VGLL3, VGLL4, VPS13B, VPS13C, VPS18, VPS4A, VPS54, VSNL1, WARS2, WASF3, WASL, WBP1, WDFY3, WDR17, WDR26, WDR36, WDR5, WDR7, WDR81, WIPF2, WNT2, WNT4, WT1, WWC2, WWOX, XCL1, XDH, XKR7, XPO4, XPO5, XYLT1, YAF2, YEATS2, YPEL1, YPEL2, YWHAB, YWHAQ, YWHAZ, YY1, ZBP1, ZBTB24, ZBTB38, ZBTB46, ZC3H12D, ZCCHC14, ZDHHC14, ZDHHC22, ZDHHC5, ZDHHC8, ZFAND4, ZFAND5, ZFP41, ZFP90, ZFYVE1, ZHX3, ZIC1, ZMIZ1, ZMYM1, ZNF134, ZNF169, ZNF2, ZNF20, ZNF212, ZNF213, ZNF236, ZNF26, ZNF282, ZNF304, ZNF319, ZNF333, ZNF354C, ZNF395, ZNF417, ZNF445, ZNF446, ZNF449, ZNF470, ZNF471, ZNF500, ZNF507, ZNF516, ZNF549, ZNF554, ZNF572, ZNF578, ZNF587, ZNF589, ZNF592, ZNF594, ZNF597, ZNF605, ZNF618, ZNF621, ZNF629, ZNF649, ZNF654, ZNF655, ZNF667, ZNF695, ZNF70, ZNF704, ZNF74, ZNF740, ZNF746, ZNF775, ZNF787, ZNF8, ZNF81, ZNRF3, ZRANB1, ZRANB2, ZSCAN2, ZSCAN22, ZSWIM1, ZXDC, ZZZ3

Column: 1471-2148-10-346-S8.XLS-Table_S5-gene_stable_id
Genes (1503): AACS, AAK1, ABCB9, ABCC1, ABHD4, ABI1, ABI3, ABL2, ABTB1, ACADVL, ACMSD, ACP5, ACSL6, ACTL8, ACVR1C, ACVR2B, ADAM10, ADAM11, ADAMDEC1, ADAMTS17, ADAMTSL4, ADARB2, ADCYAP1, ADD3, ADGRE5, ADGRG1, ADHFE1, ADI1, ADORA1, ADPRH, AEBP2, AFDN, AFF1, AFG3L2, AGPAT3, AGPAT5, AGTR1, AGTRAP, AGXT, AK4, AKAP6, AKAP8, AKR1B10, AKT1, ALDH3A1, ALDH3A2, ALDH5A1, ALKBH1, ALOX15, ALPK3, AMFR, ANAPC2, ANGEL1, ANGPTL6, ANKFN1, ANKFY1, ANKRD22, ANKRD50, ANKS1A, ANKS6, ANOS1, ANTXR1, AOC3, AP1G1, AP1M1, AP1S1, AP3M1, AP4S1, APBA2, APCDD1L, APH1A, APOA4, APOBEC3F, APOF, APOL1, APOL2, APOLD1, AQP2, AQP4, AQP8, ARF3, ARFGEF2, ARHGAP28, ARHGAP29, ARHGAP35, ARHGEF12, ARHGEF16, ARHGEF18, ARHGEF7, ARID5B, ARIH2, ARK2C, ARL8A, ARRB2, ARRDC4, ASB16, ASB8, ASCC2, ASF1B, ASTN1, ATAD1, ATCAY, ATF3, ATG12, ATG16L1, ATG4D, ATG9A, ATM, ATP11B, ATP2B2, ATP2C1, ATP6V0A1, ATP6V1C1, ATP8A1, ATPAF1, ATRX, ATXN1, AVPR1B, AZI2, B3GALT5, B3GALT6, B4GALT1, BACE1, BAIAP2, BAK1, BAP1, BASP1, BBS7, BCL2, BCL6B, BCL7A, BCL9L, BDH1, BEST3, BET1, BICD2, BICRAL, BID, BIN3, BLCAP, BLNK, BLOC1S6, BNC2, BRD4, BRF1, BRWD1, BSDC1, BTLA, BTNL3, C1QTNF1, C1QTNF2, C1QTNF3, CABLES2, CABP7, CACNA1D, CACNA1E, CACNA2D2, CACNA2D4, CACNB1, CACNB2, CACNB3, CALB1, CALCOCO1, CALCOCO2, CALCRL, CALD1, CALM3, CALN1, CAMK2A, CAMK2G, CAMKV, CAPN3, CARD14, CARS1, CASKIN2, CASP9, CAVIN3, CBFA2T2, CBL, CBLN2, CBX2, CBX6, CBX7, CC2D1B, CCDC117, CCDC24, CCDC25, CCDC62, CCDC69, CCDC97, CCL22, CCN4, CCND1, CCNF, CCNJL, CCT3, CD164, CD1E, CD207, CD28, CD4, CD47, CD5, CD6, CD79A, CD83, CD84, CD8A, CD96, CD99L2, CDC16, CDC25B, CDC40, CDC42BPA, CDC42EP2, CDC6, CDCP1, CDCP2, CDK18, CDK19, CDK5R1, CDK6, CDKL5, CDKN1A, CDKN1C, CDKN2D, CDO1, CDON, CDR2L, CDV3, CEACAM19, CEACAM7, CEBPG, CELF2, CELSR1, CENPO, CEP170B, CEP44, CEP63, CERS2, CERS6, CFAP65, CGNL1, CHAC1, CHD4, CHD5, CHML, CHMP7, CILP, CKM, CLCC1, CLCN6, CLDN19, CLEC12A, CLEC2D, CLEC3A, CLIC4, CLIC5, CLN6, CLN8, CLSTN1, CLSTN2, CLTC, CMTM3, CMTM4, CNNM1, CNOT1, CNOT4, CNOT6, CNOT6L, CNP, COL4A3, COL8A2, COPS8, CORO1B, CPAP, CPLX2, CPNE8, CPXM2, CRAMP1, CREB5, CREG1, CREG2, CRELD1, CRHR1, CRIP2, CRMP1, CRNKL1, CRY2, CRYAA, CSDC2, CTBP2, CTDSP2, CTDSPL, CTNS, CTPS1, CTPS2, CTRL, CTSE, CTSK, CTTN, CUL4B, CUL5, CXCL16, CYB561A3, CYB5R3, CYLD, CYP11A1, CYP19A1, CYP1B1, CYP2S1, CYSLTR2, DAB2, DAG1, DBNL, DBT, DCAF8, DCP2, DCUN1D3, DDB2, DDX11, DDX51, DDX6, DELE1, DENND1A, DENND4C, DGCR2, DHCR24, DHX32, DHX34, DIAPH2, DISP2, DLC1, DMBX1, DMC1, DMD, DNAI1, DNAJC16, DNAJC5, DNAJC5G, DNAL1, DNM3, DOCK3, DPF2, DPF3, DQX1, DRC4, DROSHA, DTX1, DTX3L, DUSP3, DVL1, DYNC1I1, DZIP1, E2F2, E2F3, E2F6, ECE1, EDA, EDA2R, EDEM1, EDEM3, EEIG1, EFNB1, EFNB2, EGLN3, EGR3, EI24, EID2B, EIF4E3, EIF4EBP2, EIF5, ELMO1, EMCN, EMD, EMILIN3, EMX2, ENO2, ENPP6, ENSA, ENTPD1, ENTPD6, EPB41L1, EPB41L5, EPG5, EPHB4, EPO, ERC1, ERC2, ERGIC1, ESR1, ESRRG, ETFDH, ETNK1, ETS2, ETV6, EXOC8, EXPH5, EXT1, EXT2, EZH1, F11R, F12, F5, FADD, FAIM2, FAM120C, FAM20B, FAM78A, FAM81A, FAM86B2, FAM89B, FAM8A1, FANCA, FANCM, FAS, FASN, FBN1, FBXO10, FBXO11, FBXO36, FBXO44, FBXW7, FBXW8, FCER1G, FCGR2A, FCGR2B, FCGR3A, FCGR3B, FCMR, FCRL5, FCRLA, FCSK, FEV, FGF2, FGFR2, FGFR3, FKBP4, FKBP9, FLCN, FLOT2, FMO2, FNBP1, FNDC4, FOXA2, FOXA3, FOXD2, FOXD3, FOXK1, FOXP1, FOXP3, FOXP4, FRMD6, FRMPD2, FSCN1, FSTL1, FSTL3, FUNDC2, FURIN, FUT4, FYN, FZD5, G6PD, GABRA4, GABRA5, GABRB3, GALNT17, GALNT7, GAS7, GATA2, GATA4, GATA5, GATAD2B, GATB, GBP1, GCC1, GCK, GCNT2, GCSAM, GDAP1, GFAP, GFPT2, GGA2, GGA3, GGT6, GIMAP8, GINS3, GIT2, GK2, GLDN, GLI3, GLIS2, GLIS3, GLT1D1, GLUD1, GM2A, GMEB1, GMEB2, GMIP, GNAI2, GNAZ, GNB4, GNG12, GNL3L, GNPNAT1, GNS, GOLGA8A, GOLGA8G, GOLPH3L, GOPC, GORASP1, GOT1, GPA33, GPC4, GPD1L, GPR107, GPR153, GPR26, GPR37L1, GPR55, GPT2, GRAMD1C, GRAMD2A, GRB2, GRIA3, GRID1, GRIK3, GRINA, GRK3, GRM5, GRM6, GRM8, GRPEL2, GSG1, GSG1L, GSTCD, GSTM1, GTF2F1, GTF2IRD2, GTF2IRD2B, GUCY2D, GZF1, H3-3B, H6PD, HACD3, HBP1, HCAR1, HCN3, HCN4, HDAC11, HDAC3, HDAC5, HDLBP, HECA, HELZ, HEYL, HFE, HIP1, HIPK2, HM13, HMGA1, HMGB3, HOMER2, HOMER3, HOXB3, HOXB5, HOXC5, HOXD3, HPCAL4, HPS1, HRH3, HRH4, HRNR, HSP90AB1, HSPBAP1, HTR3A, HUNK, HUWE1, HYAL3, IBTK, ICA1L, ICMT, ICOSLG, IDI2, IDS, IFNGR2, IFT140, IGF1R, IGF2, IGF2BP1, IGSF1, IGSF11, IKZF1, IL16, IL17RD, IL1RN, IL2RA, IL6R, ILF3, INPP5E, INVS, IPO9, IPPK, IQCE, IQCK, IQGAP1, IQGAP2, IRF2, ISG20L2, IST1, ITGA6, ITGAE, ITGB5, ITIH5, ITM2C, IYD, JAM3, JOSD1, JPH4, JUP, KAT14, KBTBD12, KCNA3, KCNAB2, KCNC1, KCNC4, KCNH8, KCNJ12, KCNJ15, KCNK5, KCNN1, KCNS1, KCNT1, KCTD12, KCTD21, KDELR2, KDELR3, KDM1B, KDR, KHNYN, KIF13B, KIF1C, KIF6, KITLG, KLF13, KLHDC7A, KLHL21, KLHL22, KLHL3, KLHL4, KLHL42, KLHL6, KLK10, KLK13, KLK15, KLK2, KLK7, KLRG1, KPNA6, KRABD3, KRR1, KRT1, KRT4, KRT6A, KRT7, KRT72, KRT80, KRT82, KRTAP5-6, KRTAP9-8, KSR2, KY, L3MBTL3, LARP4, LARS2, LCE2A, LCP1, LDLRAD2, LDLRAD3, LEMD2, LGALS9, LGR4, LHFPL4, LHX6, LIAS, LIG4, LIMD1, LIMD2, LMBR1, LMOD1, LOC124903372, LONRF2, LOXL2, LOXL4, LPIN3, LPP, LRP6, LRRC10, LRRC15, LRRC27, LSG1, LSM2, LSM4, LUZP2, LUZP4, LY75, LY9, LYNX1, LYPD6, LZIC, LZTR1, LZTS1, MACROH2A2, MAEA, MAFB, MAFG, MAGEC2, MAGI3, MALL, MAOA, MAP2K3, MAP2K4, MAP2K6, MAP3K12, MAP3K15, MAP3K2, MAPK1, MAPK11, MAPK8IP1, MAPKAPK2, MAPKBP1, MAPT, MARK4, MAT1A, MAZ, MBD1, MBD3, MC2R, MCAM, MCC, MCCC2, MCFD2, MCM6, MCM8, MDC1, MDGA1, MECP2, MED18, MEF2D, MEST, METTL16, METTL21A, METTL9, MFAP4, MFN2, MGAT3, MGAT4A, MIEF1, MIER3, MINK1, MIOX, MKI67, MKRN2, MLPH, MLXIP, MMAB, MMP11, MMP24, MMP25, MN1, MOB3A, MOB3B, MOB3C, MOCS1, MOCS3, MON1B, MOSPD2, MPPED2, MRGPRF, MRPL24, MRPL30, MRPL35, MRPS18A, MRPS25, MSN, MTARC1, MTERF4, MTF1, MTHFR, MTMR11, MTMR4, MTMR8, MTX3, MXD1, MYF5, MYH14, MYH9, MYL9, MYO1A, MYO1D, MYOD1, MYOM3, MYOZ3, MYT1, NANOS2, NAPA, NAPB, NAT10, NAV2, NCALD, NCBP1, NCOA1, NCSTN, NDOR1, NDRG2, NDRG4, NDUFC2, NECTIN1, NEGR1, NEO1, NEURL1, NEUROD2, NFAT5, NFIX, NFKBIE, NFX1, NHERF4, NHLH1, NHLRC1, NID1, NKD1, NKD2, NKX2-5, NLGN4X, NLGN4Y, NMNAT2, NMT1, NNAT, NOB1, NOL10, NOTCH1, NOTCH2, NOVA2, NPC1L1, NPHS2, NPTX1, NR3C2, NRF1, NRIP1, NRIP2, NRK, NSD2, NSFL1C, NTN1, NTRK2, NUCB1, NUDCD3, NUDT16L1, NUMB, NXPH3, NXPH4, OASL, ODF2, OLFML2A, OLR1, ONECUT2, OPHN1, OPRK1, OSBP, OSBPL3, OSGIN1, OSM, OTUB2, OXR1, OXSR1, OXTR, P2RY4, PA2G4, PADI4, PAG1, PAICS, PAIP1, PAQR7, PARN, PARVB, PAX2, PC, PCBP4, PCDH10, PCDHA9, PCK2, PCSK1, PCSK2, PCYT1A, PDAP1, PDCD1, PDCD6IP, PDE10A, PDE11A, PDE4A, PDHA1, PDK2, PDK3, PDLIM2, PDPK1, PDXK, PEA15, PECR, PELI2, PER1, PFDN1, PFKFB2, PGM1, PGM2L1, PHB1, PHC2, PHF2, PHF7, PHF8, PHKA1, PHKA2, PHLDA1, PHOX2B, PIAS3, PIK3R3, PIM3, PIN4, PITPNA, PITPNM2, PJA2, PKIG, PKM, PLA2G2F, PLA2G4F, PLAGL2, PLD2, PLEC, PLEKHA6, PLEKHA7, PLEKHB1, PLEKHF2, PLEKHG1, PLEKHG2, PLPBP, PML, PNMA3, PODN, POM121, POMT2, POPDC1, POU4F1, PPARA, PPARD, PPL, PPM1D, PPM1F, PPP1R13B, PPP1R16B, PPP1R9A, PPP3R2, PPP6C, PPP6R1, PPTC7, PRAMEF8, PRAP1, PRCP, PRDM11, PRDM16, PRELP, PRIMA1, PRKAA2, PRKCA, PRKCE, PRKCG, PRKD1, PRMT6, PRMT8, PRRX1, PRTFDC1, PRUNE1, PRX, PSD2, PSENEN, PSMC4, PTBP3, PTCD3, PTGES2, PTGIS, PTGR3, PTGS1, PTK2B, PTPA, PTPN3, PTPRB, PTPRR, PTPRU, PUDP, PUM2, PURB, PUSL1, PYCR2, PYGM, PYY, QTRT2, RAB10, RAB11FIP4, RAB14, RAB15, RAB1B, RAB26, RAB29, RAB35, RAB39B, RAB43, RAB8A, RABEP1, RABGAP1, RABGEF1, RAD23A, RAD51B, RAD9A, RAI14, RANBP10, RANGAP1, RAP1GAP2, RAPGEFL1, RAPH1, RARA, RASA4, RASGEF1A, RASSF4, RBKS, RBP1, RBP5, RC3H1, RCC2, REM1, RETNLB, REXO1, RFC1, RFNG, RFX2, RGS18, RGS7BP, RHAG, RHBDL1, RHO, RHOB, RHPN2, RIC3, RIMS1, RIMS3, RIMS4, RIPK4, RNF128, RNF180, RNF185, RNF4, RNF44, RNF8, ROGDI, RORC, RPL28, RPL31, RPS6KA2, RPS6KA3, RRAD, RSPO2, RTL4, RTN3, RTN4RL1, RUFY3, RUSC1, RUSC2, S100A10, SALL2, SAMD12, SAMD9, SARDH, SARM1, SBK1, SBNO2, SC5D, SCARA3, SCD, SCN2B, SCN4B, SCN5A, SCRN1, SCUBE3, SDHC, SEC14L4, SEL1L, SELENON, SELP, SEMA3E, SEMA4A, SEMA4G, SENP5, SEPTIN3, SERBP1, SERPINB5, SERTAD2, SESN2, SETD2, SEZ6, SFT2D3, SGCD, SGSH, SGTA, SH3GL1, SH3PXD2A, SH3TC2, SHC4, SIAH2, SIGLEC10, SIN3B, SIRPA, SIRT3, SIX4, SLC10A1, SLC10A2, SLC12A6, SLC12A7, SLC13A3, SLC13A5, SLC15A4, SLC16A2, SLC17A8, SLC18A1, SLC18A3, SLC1A4, SLC22A12, SLC24A1, SLC24A3, SLC25A10, SLC25A13, SLC25A17, SLC25A23, SLC25A42, SLC25A43, SLC27A1, SLC28A1, SLC29A4, SLC2A10, SLC2A12, SLC2A2, SLC30A2, SLC30A8, SLC30A9, SLC31A1, SLC35E1, SLC35E3, SLC35F1, SLC36A4, SLC37A3, SLC38A12, SLC38A2, SLC39A1, SLC39A13, SLC43A3, SLC44A2, SLC4A4, SLC5A3, SLC5A7, SLC6A17, SLC7A5, SLC7A8, SLC8A2, SLC9A8, SLFN11, SLFN13, SLIT1, SLITRK3, SLITRK6, SLX4, SMAD2, SMAD4, SMAD5, SMAD7, SMC1A, SMG7, SMIM43, SMTNL2, SMURF1, SMYD1, SNAP29, SNPH, SNTB1, SNX1, SNX10, SNX19, SNX27, SOCS2, SOCS3, SORBS1, SOS1, SOX12, SOX13, SOX17, SOX6, SOX8, SP1, SPIRE1, SPOCK2, SPR, SPRY4, SPTB, SPTY2D1, SRF, SRRM4, SRSF1, SSBP4, SSR1, ST3GAL3, ST6GALNAC4, ST6GALNAC6, ST7, ST8SIA2, STAB1, STAC2, STAM2, STARD7, STARD8, STC1, STIM1, STK11IP, STK17A, STK35, STMN1, STOML1, STX1A, STX2, STX3, STX6, STXBP4, STYK1, SUFU, SULF2, SULT1C4, SUPT16H, SURF4, SURF6, SUV39H1, SYK, SYN1, SYN2, SYNGR1, SYNGR3, SYNPO, SYNPO2, SYPL2, SYT1, SYT10, SYT13, SYT14, SYT2, SYT9, SYTL3, SZT2, TAB1, TAB2, TAB3, TAC3, TADA3, TAL1, TAMALIN, TAP2, TARDBP, TAT, TBC1D1, TBC1D13, TBC1D16, TBC1D2, TBC1D20, TBC1D2B, TBL1X, TBL1Y, TBL2, TBX15, TBX19, TBXT, TCF12, TCF3, TCOF1, TEAD3, TEF, TELO2, TENT5C, TFAP2B, TFCP2L1, TGIF2, THAP3, THAP9, THBD, THSD4, THY1, TIA1, TIMP3, TIPRL, TLE5, TLR10, TM6SF1, TMC5, TMCC3, TMED2, TMEM106B, TMEM121B, TMEM127, TMEM132B, TMEM132D, TMEM143, TMEM237, TMEM45B, TMEM63C, TMEM81, TMPRSS11A, TMTC1, TMTC3, TNFSF13, TNFSF8, TNKS2, TNNI1, TNNT1, TNPO1, TNPO3, TNRC6A, TNS1, TOB2, TOLLIP, TOM1L2, TOPORS, TOR1A, TOR1AIP1, TPD52L3, TPM3, TPMT, TRAF3IP2, TRAF4, TRAF5, TRAK1, TRAM2, TRARG1, TREML2, TREML4, TRHDE, TRIM2, TRIM25, TRIM3, TRIM35, TRIM46, TRIM48, TRIM55, TRIM58, TRIM6, TRIM62, TRMT10A, TRMT5, TRPS1, TRPV1, TSC1, TSNAX, TSPOAP1, TTC13, TTC33, TTYH2, TUBB, TUBB4B, TUBGCP3, TXK, TXLNA, TXNL4B, TYRO3, UBAP2L, UBE2L3, UBE2O, UBE3A, UBE3B, UBN1, UBP1, UBQLN4, UBTF, UCK1, UCN2, UFD1, UFM1, UMPS, UNC45B, UROC1, USH1G, USP15, USP20, USP36, USP37, USP47, USP48, USP54, USP6, UST, VANGL2, VAPA, VASH1, VASN, VAV2, VAX1, VCF1, VCF2, VDAC3, VEGFA, VGLL4, VPS13B, VPS13C, VPS18, VPS4A, VPS54, VSNL1, WARS2, WASF3, WASL, WDFY3, WDR17, WDR26, WDR36, WDR5, WDR7, WDR81, WIPF2, WNT2, WNT4, WT1, WWC2, WWOX, XCL1, XDH, XPO4, XPO5, XYLT1, YAF2, YEATS2, YPEL1, YPEL2, YWHAB, YWHAQ, YWHAZ, YY1, ZBP1, ZBTB24, ZBTB46, ZDHHC14, ZDHHC22, ZDHHC5, ZDHHC8, ZFAND4, ZFAND5, ZFYVE1, ZHX3, ZIC1, ZMIZ1, ZMYM1, ZNF169, ZNF212, ZNF213, ZNF236, ZNF26, ZNF282, ZNF304, ZNF319, ZNF333, ZNF354C, ZNF417, ZNF445, ZNF446, ZNF449, ZNF470, ZNF471, ZNF500, ZNF507, ZNF549, ZNF554, ZNF572, ZNF592, ZNF597, ZNF605, ZNF618, ZNF649, ZNF654, ZNF655, ZNF667, ZNF695, ZNF70, ZNF704, ZNF74, ZNF740, ZNF746, ZNF775, ZNF787, ZRANB1, ZRANB2, ZSCAN2, ZSCAN22, ZSWIM1, ZXDC, ZZZ3

Column: 1471-2148-10-346-S9.XLS-Table_S6-Target_gene
Caption: target genes are predicted by both PITA [41] (17,844 predicted target genes and left 3**9**)  Additional file 9Conserved targets in the common target lists predicted by TargetScan and PITA. The data sets are the intersection sets of the target lists predicted by TargetScan and PITA  Click here for file
Genes (90): ABI1, ACSL6, AFF1, AKAP6, ANKRD52, APOA4, ATRX, BACE1, C2CD2L, CACNA1C, CALM3, CBL, CCDC32, CD207, CDK19, CTBP2, DDX6, DNAAF9, DNAJC22, DOCK3, DUSP3, EIF4E3, ENSA, ENTPD1, EXT1, FAM120C, FBXO11, FBXO41, FBXW7, FGFR2, GCSAM, GPS2, HNRNPA3, KANK4, KDM7A, LIN28A, MAP2K3, MARK4, MAST3, MCAM, MDGA1, MED1, MEF2D, MIDEAS, MMAB, MRPS25, MTF1, MXD1, NPTX1, NR3C2, NRK, ONECUT2, PAN2, PBX2, PDE11A, PJA2, PLEKHS1, POU4F1, PRX, RAB37, RAD23A, RANBP10, RASL10B, RETREG2, RIMS3, RPS6KA3, RUSC1, SCN4B, SEMA5A, SLC35E3, SLC4A4, SMAD2, SOCS3, SORBS1, SZRD1, TMEM106B, TNPO3, TP53AIP1, TRAF4, TRPS1, TYRO3, UBA6, USP15, USP48, VAPA, VPS54, VSNL1, YWHAZ, ZIC1, ZRANB1
